Source: Rummagene, which extracts columns of genes from supplementary tables. Genes are given as human symbols even where the study used another organism, and not in the table's order.

Genes (8): ANKRD27 BLTP2 GAPDH NUMBL OPA3 PDP1 SLC7A11 TRMT112
Column: JCMM-28-e18198-s001.docx-1-Gene

Genes (20): ALDH4A1 ARG1 ASL ATP1A3 EPB42 FBL GAD1 GFPT2 GLUD1 GLYATL1B GOT1 HAL KYAT1 NDUFC2 PDP1 SLC38A1 SLC7A11 TGM1 TGM6 TRMT112
Column: JCMM-28-e18198-s001.docx-2-id

Genes (44): AKAP8L ANKRD27 ARHGEF17 BLTP2 CAPN10 CDK19 CHERP CIC DMPK FAM222B FBXL14 GCN1 GGCX GPATCH1 HIF1AN KDM2B KMT2B LRFN3 MEGF8 MRPS12 NFKBID NUMBL OPA3 PHF12 PLCG1 PLEKHM3 POLR1A PPRC1 PROSER3 RBM19 RPS16 SIPA1L3 SIX5 SLC35E1 STK11IP SYMPK UTP20 WIZ ZNF142 ZNF146 ZNF384 ZNF507 ZNF526 ZNF8
Column: JCMM-28-e18198-s001.docx-3-id

Paper: PMC10951877
